Source: Rummagene, which extracts columns of genes from supplementary tables. Genes are given as human symbols even where the study used another organism, and not in the table's order.

Genes (276): ABCC4, ABI3, ABO, ABRACL, ACADM, ACVR2A, ADA, ADAM12, ADK, AHCTF1, AKR1C1, AMZ1, ANXA3, ANXA5, ANXA6, APIP, AQP3, ARHGEF1, ARID4B, ARL17A, ARL17B, ARL4C, ARPIN, ARPIN-AP3S2, ATP6V1E1, BNIP3, BRK1, BSG, C5AR1, CAPZB, CCR2, CCT3, CD180, CD1A, CD59, CHCHD5, CHD1L, CHST13, CLDN23, CMAS, COA6, COG4, COX5B, CPNE1, CSNK2A2, CTSH, CTSW, CYFIP1, DCSTAMP, DCTN5, DDTL, DDX11, DHRS2, DICER1, DNAJA1, DNAJA3, DNAJB11, DNAJC15, DYSF, EIF3CL, EIF5A, ELP2, EMB, ENPP2, ERAP2, ESPNL, EXOC3, FAHD2A, FAIM2, FECH, FLOT1, FTCDNL1, FUCA2, FXYD5, GATD3, GOLM1, GP1BA, GPR35, GRAP, GSDMD, GSDME, GSN, GSTM1, GSTM3, GSTP1, GSTT2B, H1-0, HCAR2, HDHD3, HEMK1, HIBCH, HLA-A, HLA-C, HLA-DPA1, HLA-DPB1, HLA-DQA1, HLA-DQA2, HLA-DQB1, HLA-DRB1, HLA-DRB5, HLA-F, HLA-G, HOMER2, HPS3, HSD17B12, HSF2, HSP90B1, HSPB7, HSPBP1, IER3, IFIT5, IGF1R, IGFLR1, IL7R, IRF5, ITPKB, JAML, KCNQ1, KYAT3, LBH, LGALS2, LIMS2, LITAF, LOC102724023, LOC102724159, LOC102724560, LRMDA, LRRC37A2, LRRC8C, LRRK2, LYZ, METTL4, MGST3, MICA, MIF, MKNK1, MMP24OS, MOAP1, MPV17L2, MRPL51, MRPS7, MUC20, MYOM2, NAGK, NARS2, NDUFA10, NDUFA12, NDUFA6, NDUFS5, NDUFV3, NFXL1, NINL, NLRP2, NMB, NMI, NQO2, NSF, NUDT14, NUDT2, NUP160, NXPE3, OSTF1, PAFAH1B2, PDCD1, PDE1B, PDGFB, PDXDC1, PEX6, PGD, PKIB, PLA2G4C, POFUT3, POLE4, POLR2J, POLR3H, PPDPF, PPP1R14A, PPT1, PRDX2, PTGR2, PTGS1, PWP2, QDPR, RAD51C, RBM11, RHBDF1, RHOC, RNASEK, ROBO3, RPL12, RPL8, RPN1, RPS10, RPS16, RPS5, RRP7A, RUFY4, S1PR5, SCARB2, SCRN2, SDC2, SDHAF4, SETD9, SH3BP5, SIDT2, SIGLEC12, SIGLEC14, SIRAL2, SIRPB1, SLC22A16, SLC47A1, SLC7A8, SNRNP25, SPAG7, SPPL2A, SPSB2, SSC4D, SSU72, ST3GAL4, STAB1, SULT1A2, SUMF2, SURF6, SUSD3, SYNGR1, TACSTD2, TAPBP, TAX1BP3, TBC1D8, TDRD3, TFCP2, TFIP11, THEMIS2, TIMM10, TLE5, TMEM130, TMEM140, TMEM176A, TMEM176B, TMIGD3, TOB1, TPM1, TRAF3IP2, TREX1, TSLIG1, TSPO, TSTD1, TTC32, TTC39B, TUBB6, TYW1B, UCP2, ULK3, UNC5B, UPK3BL1, UTS2, VCPKMT, VSIG10, VWA5A, WNT5B, WSB2, XRRA1, YBEY, ZC3HAV1, ZFAND2A, ZFP57, ZFYVE16, ZNF100, ZNF266, ZNF366, ZNF506, ZNF595, ZNF718, ZNF783, ZNF79, ZNG1A
Column: media-1.xlsx-Supplementary_Table_3-Unnamed_1
Caption: manufacturer’s instructions, followed by different cocktails of fluorochrome-conjugated antibody cocktails for each cell type (**Supplementary Table 1**)

Genes (276): ABCC4, ABI3, ABO, ABRACL, ACADM, ACVR2A, ADA, ADAM12, ADK, AHCTF1, AKR1C1, AMZ1, ANXA3, ANXA5, ANXA6, APIP, AQP3, ARHGEF1, ARID4B, ARL17A, ARL17B, ARL4C, ARPIN, ARPIN-AP3S2, ATP6V1E1, BNIP3, BRK1, BSG, C5AR1, CAPZB, CCR2, CCT3, CD180, CD1A, CD59, CHCHD5, CHD1L, CHST13, CLDN23, CMAS, COA6, COG4, COX5B, CPNE1, CSNK2A2, CTSH, CTSW, CYFIP1, DCSTAMP, DCTN5, DDTL, DDX11, DHRS2, DICER1, DNAJA1, DNAJA3, DNAJB11, DNAJC15, DYSF, EIF3CL, EIF5A, ELP2, EMB, ENPP2, ERAP2, ESPNL, EXOC3, FAHD2A, FAIM2, FECH, FLOT1, FTCDNL1, FUCA2, FXYD5, GATD3, GOLM1, GP1BA, GPR35, GRAP, GSDMD, GSDME, GSN, GSTM1, GSTM3, GSTP1, GSTT2B, H1-0, HCAR2, HDHD3, HEMK1, HIBCH, HLA-A, HLA-C, HLA-DPA1, HLA-DPB1, HLA-DQA1, HLA-DQA2, HLA-DQB1, HLA-DRB1, HLA-DRB5, HLA-F, HLA-G, HOMER2, HPS3, HSD17B12, HSF2, HSP90B1, HSPB7, HSPBP1, IER3, IFIT5, IGF1R, IGFLR1, IL7R, IRF5, ITPKB, JAML, KCNQ1, KYAT3, LBH, LGALS2, LIMS2, LITAF, LRMDA, LRRC37A2, LRRC8C, LRRK2, LYZ, METTL4, MGST3, MICA, MIF, MKNK1, MMP24OS, MOAP1, MPV17L2, MRPL51, MRPS7, MUC20, MYOM2, NAGK, NARS2, NDUFA10, NDUFA12, NDUFA6, NDUFS5, NDUFV3, NFXL1, NINL, NLRP2, NMB, NMI, NPEPL1, NQO2, NSF, NUDT14, NUDT2, NUP160, NXPE3, OSTF1, PAFAH1B2, PDCD1, PDE1B, PDGFB, PDXDC1, PEX6, PGD, PKIB, PLA2G4C, POFUT3, POLE4, POLR2J, POLR2J3, POLR3H, PPDPF, PPP1R14A, PPT1, PRDX2, PTGR2, PTGS1, PWP2, QDPR, RAD51C, RBM11, RHBDF1, RHOC, RNASEK, ROBO3, RPL12, RPL8, RPN1, RPS10, RPS16, RPS5, RRP7A, RUFY4, S1PR5, SCARB2, SCRN2, SDC2, SDHAF4, SETD9, SH3BP5, SIDT2, SIGLEC12, SIGLEC14, SIGLEC5, SIRAL2, SIRPB1, SLC22A16, SLC47A1, SLC7A8, SNRNP25, SPAG7, SPPL2A, SPSB2, SSC4D, SSU72, ST3GAL4, STAB1, SULT1A2, SUMF2, SURF6, SUSD3, SYNGR1, TACSTD2, TAPBP, TAX1BP3, TBC1D8, TDRD3, TFCP2, TFIP11, THEMIS2, TIMM10, TLE5, TMEM130, TMEM140, TMEM176A, TMEM176B, TMIGD3, TOB1, TPM1, TRAF3IP2, TREX1, TSLIG1, TSPO, TSTD1, TTC32, TTC39B, TUBB6, TYW1B, UCP2, ULK3, UNC5B, UPK3BL1, UTS2, VCPKMT, VSIG10, VWA5A, WNT5B, WSB2, XRRA1, YBEY, ZC3HAV1, ZFAND2A, ZFP57, ZFYVE16, ZNF100, ZNF266, ZNF366, ZNF506, ZNF595, ZNF718, ZNF783, ZNF79, ZNG1A
Column: media-1.xlsx-Supplementary_Table_3-Unnamed_2
Caption: manufacturer’s instructions, followed by different cocktails of fluorochrome-conjugated antibody cocktails for each cell type (**Supplementary Table 1**)

Genes (216): ABHD2, ADAMDEC1, ADISSP, ADK, ADORA2B, AKAP13, AKR1C1, ALK, AMDHD1, AMZ1, ANGPTL6, ANKRD36, ANLN, AOAH, APIP, ARHGEF40, ARL17A, ARPIN, ARPIN-AP3S2, ASPH, BCAR1, BSG, C1QB, C3AR1, C5AR1, CCDC200, CD164, CD52, CD82, CES1, CFAP410, CHCHD5, CHD1L, CHI3L1, CHRNA7, CHST13, CLDN23, COA6, COX6B1, CPNE1, CPVL, CSNK2A2, CTSK, CYFIP1, DCAF13, DCAF7, DCSTAMP, DDX11, DNAJA1, DNAJA3, DNAJB11, DOP1B, DYNLT5, EEF1AKMT3, EIF4A3, ELP5, ENPP4, ERAP2, EXOC3, FAHD1, FAHD2A, FDX1, FKBP9, FPR1, FUCA2, FXYD5, GALC, GALM, GALNT4, GATD3, GBP3, GIMAP4, GLUL, GOLM1, GSDMA, GSDMD, GSDME, GSTM1, GSTM3, GSTP1, HEMK1, HLA-A, HLA-B, HLA-C, HLA-DPB1, HLA-DQA1, HLA-DQA2, HLA-DQB1, HLA-DRB1, HLA-DRB5, HLA-G, HSD17B12, HSPBP1, HYAL3, IGF2R, IGFLR1, IL27RA, IRF5, JAML, KCNMA1, LGALS2, LILRA2, LIMS3, LIN7A, LIPA, LOC102724023, LOC102724159, LY86, LYZ, MAEA, MAPKAP1, MARCO, MGAT4A, MGLL, MICA, MKNK1, MRPL51, MRPS7, MSR1, MYO1D, NACA, NBPF3, NDUFA10, NDUFA6, NLRP2, NMRAL1, NOP10, NOTCH2NLA, NQO2, NRP1, NUDT14, NUDT2, OPTN, OTUB1, P2RX4, P4HA2, PDXDC1, PEX6, PGD, PILRB, PLA2G4C, PLXNA1, PMM2, PNP, POFUT3, POLE4, POLR3H, PPT1, PRDX2, PRDX5, PWP2, RAD51C, RBP1, RCSD1, RFLNB, RGS1, RNASE1, RNASET2, RNH1, RPL8, RRP7A, SCARB1, SDCCAG8, SETD9, SETDB2, SIGLEC14, SIRAL2, SIRPB1, SIRPB2, SLC17A5, SLC22A16, SLC35F2, SLC67A1, SLC8A1, SLIT3, SMN2, SNAI3, SPATA20, SRA1, SSU72, ST18, SULT1A1, TAX1BP3, TDRD3, TDRD6, TFCP2L1, TFIP11, THEMIS2, TMC4, TMEM140, TMEM176A, TMEM176B, TMEM220, TMEM45A, TOB1, TOM1, TPSAB1, TPSD1, TSLIG1, TSPO, TTC39B, TUBA1A, TUBA1B, TYMP, TYW1B, TYW2, ULK3, UTS2, VNN1, VNN2, VSTM1, WDR6, YBEY, ZFAND2A, ZFP57, ZNF783
Column: media-1.xlsx-Supplementary_Table_4-Unnamed_1
Caption: manufacturer’s instructions, followed by different cocktails of fluorochrome-conjugated antibody cocktails for each cell type (**Supplementary Table 1**)

Genes (216): ABHD2, ADAMDEC1, ADISSP, ADK, ADORA2B, AKAP13, AKR1C1, ALK, AMDHD1, AMZ1, ANGPTL6, ANKRD36, ANLN, AOAH, APIP, ARHGEF40, ARL17A, ARPIN, ARPIN-AP3S2, ASPH, BCAR1, BSG, C1QB, C3AR1, C5AR1, CCDC200, CD164, CD52, CD82, CES1, CFAP410, CHCHD5, CHD1L, CHI3L1, CHRNA7, CHST13, CLDN23, COA6, COX6B1, CPNE1, CPVL, CSNK2A2, CTSK, CYFIP1, DCAF13, DCAF7, DCSTAMP, DDX11, DNAJA1, DNAJA3, DNAJB11, DOP1B, DYNLT5, EEF1AKMT3, EIF4A3, ELP5, ENPP4, ERAP2, EXOC3, FAHD1, FAHD2A, FDX1, FKBP9, FPR1, FUCA2, FXYD5, GALC, GALM, GALNT4, GATD3, GBP3, GIMAP4, GLUL, GOLM1, GSDMA, GSDMD, GSDME, GSTM1, GSTM3, GSTP1, HEMK1, HLA-A, HLA-B, HLA-C, HLA-DPB1, HLA-DQA1, HLA-DQA2, HLA-DQB1, HLA-DRB1, HLA-DRB5, HLA-G, HSD17B12, HSPBP1, HYAL3, IGF2R, IGFLR1, IL27RA, IRF5, JAML, KCNMA1, LGALS2, LILRA2, LIMS3, LIN7A, LIPA, LY86, LYZ, MAEA, MAPKAP1, MARCO, MGAT4A, MGLL, MICA, MKNK1, MRPL51, MRPS7, MSR1, MYO1D, NACA, NBPF3, NDUFA10, NDUFA6, NLRP2, NMRAL1, NOP10, NPEPL1, NQO2, NRP1, NUDT14, NUDT2, OPTN, OTUB1, P2RX4, P4HA2, PDXDC1, PEX6, PGD, PILRB, PLA2G4C, PLXNA1, PMM2, PNP, POFUT3, POLE4, POLR3H, PPT1, PRDX2, PRDX5, PWP2, RAD51C, RBP1, RCSD1, RFLNB, RGS1, RNASE1, RNASET2, RNH1, RPL8, RRP7A, SCARB1, SDCCAG8, SETD9, SETDB2, SIGLEC14, SIGLEC5, SIRAL2, SIRPB1, SIRPB2, SLC17A5, SLC22A16, SLC35F2, SLC67A1, SLC8A1, SLIT3, SMN2, SNAI3, SPATA20, SRA1, SSU72, ST18, SULT1A1, TAX1BP3, TBC1D7, TDRD3, TDRD6, TFCP2L1, TFIP11, THEMIS2, TMC4, TMEM140, TMEM176A, TMEM176B, TMEM220, TMEM45A, TOB1, TOM1, TPSAB1, TPSD1, TSLIG1, TSPO, TTC39B, TUBA1A, TUBA1B, TYMP, TYW1B, TYW2, ULK3, UTS2, VNN1, VNN2, VSTM1, WDR6, YBEY, ZFAND2A, ZFP57, ZNF783
Column: media-1.xlsx-Supplementary_Table_4-Unnamed_2
Caption: manufacturer’s instructions, followed by different cocktails of fluorochrome-conjugated antibody cocktails for each cell type (**Supplementary Table 1**)

Genes (26): ABCC4, ABRAXAS2, ADAM12, CD1A, CTSH, CXCL10, DHRS2, DYSF, FAIM2, FTL, GSDMA, GSDME, GSTM1, H2BC11, KCNMA1, NHSL1, NINL, PDGFB, PKIB, RBM11, SLIT3, SSC4D, TBC1D8, TDRD3, UTS2, VNN2
Column: media-1.xlsx-Supplementary_Table_6-Unnamed_1
Caption: manufacturer’s instructions, followed by different cocktails of fluorochrome-conjugated antibody cocktails for each cell type (**Supplementary Table 1**)

Genes (27): ABCC4, ABRAXAS2, ADAM12, CD1A, CTSH, CXCL10, DHRS2, DYSF, FAIM2, FTL, GSDMA, GSDME, GSTM1, H2BC11, KCNMA1, LOC102724023, NHSL1, NINL, PDGFB, PKIB, RBM11, SLIT3, SSC4D, TBC1D8, TDRD3, UTS2, VNN2
Column: media-1.xlsx-Supplementary_Table_6-Unnamed_2
Caption: manufacturer’s instructions, followed by different cocktails of fluorochrome-conjugated antibody cocktails for each cell type (**Supplementary Table 1**)

Paper: PMC10327177
